Source: Rummagene, which extracts columns of genes from supplementary tables. Genes are given as human symbols even where the study used another organism, and not in the table's order.

Genes (36): NECTIN2, NCR3, HLA-C, ULBP2, ULBP3, XCL2, KIR2DL1, PTGES, KLRC3, CST7, KLRK1, CD244, MICA, KIR2DL3, GZMB, CD226, ULBP1, HLA-E, FCGR3A, TGFB1, HLA-B, CD48, CD160, KLRC1, HLA-A, IL18RAP, IL2RB, MICB, CHST12, KLRD1, NCR1, GNLY, PRF1, KLRF1, PVR, IL10
Column: EJI-56-e70283-s001.xlsx-Feuil1-Gene_name

Genes (27): HLA-B, MICA, HLA-E, CD226, GNLY, PVR, HLA-C, KIR2DL1, KLRC1, MICB, IL2RB, IL10, XCL2, KLRK1, CD48, KIR2DL3, NCR3, KLRF1, NECTIN2, ULBP1, KLRD1, CD160, ULBP3, HLA-A, KLRC3, ULBP2, FCGR3B
Column: EJI-56-e70283-s001.xlsx-Feuil1-Protein_name

Paper: PMC13579203
